Paper: PMC5469810
Gene lists read by software from the paper's tables and supplementary files (Rummagene). Names were converted to human gene symbols, whatever the organism studied; row order is not kept.

Column: 41598_2017_3448_MOESM3_ESM.xls-Table_S2-Table_S2_Mutation_and_ultra-rare_mutation_detection_by_bSSL-rDSC-SeqS
Caption: Table 1. SNVs identified and Sanger sequencing validation results were provided in Supplementary Table **S2**  Table S2
Genes (85): ABCA2, ADAM21, AHDC1, ALG9, ARX, ATP13A2, AZGP1, C6orf132, CAMKK2, CCKBR, CDKN2A, COL27A1, CTNNB1, CTRC, DCD, E2F8, EIF3J, EME2, FOCAD, FOLR3, FOXC1, FUZ, GALNT9, GIGYF2, GLIS2, GOLGA6L2, HDC, HECTD4, IGSF3, IQSEC2, KCNB2, KIF7, KRAS, LZTS3, MMEL1, MUC4, MYO9B, NAA30, NADK, NBPF14, NBPF15, NDUFS3, NFE2L2, NHS, NOP9, NOS2, NOTCH4, NRAP, OAS1, PCNX3, PKD2, PRRT2, PTPRG, PTPRS, PYGM, RAB40C, RNF43, ROR2, RUSC2, SEPTIN9, SFSWAP, SH3BP5, SHC1, SLC60A2, SMAD4, SMG7, SNRNP35, TFEB, TMC4, TMEM63A, TNFSF9, TP53, TP53I13, TRIM59, TTC39A, UBQLNL, UQCC4, USP19, VCF2, VEGFC, VLDLR, WASL, WIZ, ZIC3, ZMYND8

Column: 41598_2017_3448_MOESM2_ESM.xls-Table_S1-Table_S1_298-gene_panel_real-time_PCR_parameters
Caption: Gene-specific primer pairs were designed and used to amplify the 298-gene panel (Supplementary Table **S1**)  Table S1
Genes (298): ABL1, ABL2, ACSL3, ACSL6, ACVR1, AFDN, AFF4, AKAP9, AKT1, AKT2, ALK, APC, AR, ARHGAP26, ARID1A, ARID1B, ARID2, ASXL1, ATF1, ATIC, ATM, ATR, ATRX, AURKA, AXIN1, AXIN2, BAP1, BCL11A, BCL2, BCOR, BCR, BLM, BMPR1A, BRAF, BRCA1, BRCA2, BRIP1, BTK, BUB1B, CALR, CASP8, CBFB, CBL, CCND1, CCNE1, CDC73, CDH1, CDK12, CDK4, CDK6, CDKN1B, CDKN2A, CDKN2B, CDKN2C, CEBPA, CHD4, CHEK2, CIC, CIITA, CLTC, CNOT3, COL1A1, CREBBP, CRTC3, CSF1R, CTCF, CTNNB1, CUX1, CYLD, DAXX, DDB2, DDR2, DDX5, DICER1, DNAJB1, DNMT3A, EGFR, EIF4A2, ELF4, EP300, ERBB2, ERBB3, ERBB4, ERCC1, ERCC2, ERCC3, ERCC4, ERCC5, ESR1, ETV1, ETV4, ETV5, ETV6, EWSR1, EXT1, EXT2, EZH2, FANCA, FANCB, FANCC, FANCD2, FANCE, FANCF, FANCG, FANCI, FANCL, FANCM, FAS, FAT1, FBXO11, FBXW7, FCRL4, FGFR1, FGFR2, FGFR3, FGFR4, FH, FIP1L1, FLCN, FLT3, FLT4, FOXA1, FOXL2, FOXP1, FUBP1, FUS, GATA1, GATA2, GATA3, GNA11, GNAQ, GNAS, GOLGA5, GPC3, H3-3A, H3-3B, HLA-A, HLF, HNF1A, HRAS, HSP90AA1, HSP90AB1, IDH1, IDH2, IGF1R, IGF2R, IKZF1, JAK1, JAK2, JAK3, KAT6B, KDM5C, KDM6A, KDR, KIT, KLF4, KLF6, KMT2A, KRAS, LCP1, MAML1, MAP2K1, MAP2K4, MAP3K1, MAX, MDM2, MDM4, MECOM, MED12, MEN1, MET, MLH1, MPL, MRTFA, MSH2, MSH6, MTOR, MUTYH, MYB, MYC, MYCL, MYCN, MYD88, MYH11, MYH9, NBN, NCOA3, NCOR1, NCOR2, NDRG1, NF1, NF2, NFE2L2, NKX2-1, NOTCH1, NOTCH2, NOTCH3, NOTCH4, NPM1, NRAS, NSD1, NSD2, NSD3, NTRK1, NUP98, PALB2, PAX5, PBRM1, PDGFRA, PDGFRB, PER1, PHF6, PHOX2B, PIK3CA, PIK3R1, PLCG1, PMS1, PMS2, POLD1, POLE, POLH, POT1, PPP2R1A, PPP6C, PRKACA, PRKAR1A, PRRX1, PRSS1, PSIP1, PTCH1, PTEN, PTPN11, RAC1, RAD21, RAD51C, RAF1, RARA, RB1, RBM10, RECQL4, RET, RHOA, RNF43, ROS1, RPL22, RPL5, RUNX1, SBDS, SDHAF2, SDHB, SDHC, SDHD, SETD2, SF3B1, SFPQ, SH2B3, SMAD2, SMAD3, SMAD4, SMARCA4, SMARCB1, SMO, SPOP, SRC, SRGAP3, STAG2, STK11, SUFU, SUZ12, SYK, TACC3, TBL1XR1, TBX3, TCF12, TCF7L2, TENT5C, TERT, TET2, TGFBR2, THRAP3, TMPRSS2, TNFAIP3, TOP1, TP53, TSC1, TSC2, TSHR, U2AF1, USP6, VHL, WAS, WRN, WT1, XPA, XPC, XPO1, XRCC1, ZFHX3
